Paper: PMC13776148
Gene lists read by software from the paper's tables and supplementary files (Rummagene). Names were converted to human gene symbols, whatever the organism studied; row order is not kept.

Column: MRD-93-e70155-s001.docx-4-Gene
Genes (12): CALR, CARHSP1, CBR3, DCN, HSP90AB1, HSPA5, HSPA8, KRT73, LUM, PDIA6, PRDX5, PRSS1

Column: MRD-93-e70155-s001.docx-5-Gene
Genes (6): ALB, CCDC175, KRT10, PRSS1, ZC3H18, ZSWIM8
